Paper: PMC3504204
Source: Rummagene, which extracts columns of genes from supplementary tables. Genes are given as human symbols even where the study used another organism, and not in the table's order.

Column: LRT2011-726964.nxml--Name
Caption: also mined the data to find less expression in all types of cell line (**Table 4**)cDNA FLJ20118cDNA FLJ12884cDNA FLJ13038cDNA FLJ13209cDNA FLJ14567cDNA FLJ31353cDNA FLJ37955Odz3COL1A2Cystatin C (CST3)HBG2LYZSerine (or cysteine) proteinase inhibitorInterleukin 8 (IL8)ANXA1TNFRSF1BANPEPAPOC1CRYABGZMKJUNCD73 (NT5E)PLAUCCL4ADAM12CST7Transmembrane protein with EGF-likeSEMA5AGNG11GZMBCSPG2DUSP1HRG-gammaPARG1MYCNS100A11S100A12SH3BP4SAMHD1RAI14SH2D4AMATN2, transcript variant 2PTPNS1Similar to TCR delta chain (LOC122700)
Genes (28): GZMK, ADAM12, ANPEP, ARHGAP29, APOC1, COL1A2, S100A12, CRYAB, CST7, SH3BP4, CCL4, ANXA1, TNFRSF1B, SIRPA, SAMHD1, S100A11, RAI14, JUN, HBG2, GNG11, VCAN, DUSP1, SH2D4A, LYZ, GZMB, SEMA5A, MYCN, PLAU

Column: LRT2011-726964.pdf-5-HBG2
Genes (8): ANPEP, APOC1, LYZ, CRYAB, JUN, TNFRSF1B, GZMK, ANXA1

Column: LRT2011-726964.pdf-7-PLAU
Genes (17): DUSP1, CCL4, SH2D4A, VCAN, MYCN, RAI14, ADAM12, GZMB, CST7, S100A11, ARHGAP29, SAMHD1, SH3BP4, S100A12, GNG11, SEMA5A, SIRPA
